Source: Rummagene, which extracts columns of genes from supplementary tables. Genes are given as human symbols even where the study used another organism, and not in the table's order.

Genes (100): TCIM, GUK1, PLXND1, ITM2B, SPTBN1, GNAI2, RAMP2, GNG11, VIM, GJA4, NHERF2, CALM1, JAM3, LDB2, ETS1, PECAM1, OST4, COTL1, IFI16, WWTR1, SOX7, SERF2, IFITM3, FLI1, COLEC12, RPS27L, FCN3, LIFR, TIMP1, JAK1, BAX, HLA-E, NIFK, FSCN1, BST2, LIMCH1, SNX3, EIF2S2, CD81, TPT1, THY1, SH3BGRL3, TFPI2, CLIC1, GPX1, HSPB1, AP2S1, GMFG, F2R, COL1A2, SOST, RDX, FLT1, LYL1, HSPG2, ARPC2, CCDC85B, HAPLN1, VAMP5, PDLIM1, ELK3, RPL28, PFN1, CD34, SMAD6, ID1, COL4A1, TMSB10, CDH5, TEK, MSN, CAVIN1, S100A11, RAP1B, IFITM2, HOPX, F2RL2, PLVAP, RASGRP3, IGFBP4, RPS26, CALCRL, SOX18, AKAP19, ECSCR, NRP2, SGK1, ESAM, SAMSN1, TFPI, EGFL7, KDR, TGFB1, ENG, PRCP, ARHGDIB, LMO2, FKBP1A, SERPINE2, CRHBP
Column: elife-86206-supp3.xlsx-HET_All-Other_genes
Caption: to identify seven distinct cell populations across all three germ layers (Figure 1E and **Supplementary file 3**)  Top 100 Louvain cluster defining genes for each dataset

Genes (97): ENO1, RPL11, RPL36, RPL38, GAPDH, RPS2, VIM, TUBA1B, RPL35A, IRX3, SOD1, TNNT2, ADAMTS1, RPL27, RPS23, FBN2, ARMH4, PPP1R1A, IRX4, MYL4, LDHA, EMP2, RPL39, RPL7A, RPL29, ATP5MC3, MDH2, CRYAB, COX7B, RPL32, GYPC, RPL10, MDK, FABP5, KCTD12, MT-ND2, RPL18A, COX7C, RPS15A, RPS18, COX17, TUBB, RPS19, LDHB, COX5A, UQCRH, PLN, RPL3, EZR, COX6A1, SLC25A6, RPL36A, RCAN2, FHL2, UQCRB, RPS25, TOMM7, ATP5ME, EIF1B, NPPA, SLC25A5, COX6C, HSPB7, GSTO1, TMSB10, CORIN, RPL35, RPL12, ATP5F1E, RPS29, SFRP1, TNNI1, RPL30, MT-ND4, CYB5A, CHCHD2, RAN, PRDX2, TRH, CRIP2, ATP5F1B, NDUFS6, RPS3, CSRP2, MIF, NREP, RPS6, RPL19, CKM, COX6B1, RPL8, RPL23A, DOK4, MYL3, LAMA4, COX4I1, RPS9
Column: elife-86206-supp3.xlsx-HET_CM-Late_CM_genes
Caption: to identify seven distinct cell populations across all three germ layers (Figure 1E and **Supplementary file 3**)  Top 100 Louvain cluster defining genes for each dataset

Genes (98): COX4I1, C11orf96, CSRP2, MYL4, BEX1, ATP5PD, CDH2, XIRP1, COX5B, GAPDH, DOK4, NDUFB1, MASP1, TXNDC17, TMEM185A, COX7A2, KRT18, MGST3, MYL6, TMEM141, TPI1, HAPLN1, SRP14, COX6A1, MYL9, COX7B, LAPTM4B, PKIA, COX8A, PDK1, ATP5F1B, SOD3, NEBL, TIMP3, ATP5PF, COL2A1, UGP2, ATP5ME, MAP3K20, NEXN, ITGA6, MDH1, ATP5MK, HSPB1, POLR2L, DYNLT1, TNNI1, APOBEC2, POPDC2, NDUFB2, COX6A2, ATP5MG, ACTA2, COXFA4, COX6C, NDUFA2, ATP5MF, CCDC80, ENO1, KRT8, HIF1A, SMPX, ANKRD1, CAMK2D, SIPA1L2, NDUFA1, HSP90AA1, COX7C, HAS2, MYL3, PFKP, TMEM14B, MYL7, ACTC1, ACTN2, PPIC, ATP5MC3, MYLK3, ATP5MC1, UQCR11, RSPO3, A2M, COX6B1, SLIT3, APOE, NES, TPM1, SLC25A4, ACTN4, MYOM1, UQCR10, PRDX6, ATP5PO, C12orf75, TNNC1, AKR1C1, MYOF, BMP2
Column: elife-86206-supp3.xlsx-HET_CM-Mid_CM_genes
Caption: to identify seven distinct cell populations across all three germ layers (Figure 1E and **Supplementary file 3**)  Top 100 Louvain cluster defining genes for each dataset

Genes (90): WWTR1, QKI, S100A4, HSPB2, SQLE, ARMH4, RPS4X, TCEA3, RPL13A, RPS14, LDB3, PRKAG2, RTN4, RPL7A, RPL13, RBM24, IRX3, ACTC1, RPL3, SLC8A1, RPS24, EPHA4, FHL2, KIF26B, PDLIM5, RPL12, COLEC12, RPS8, GYPC, EMC10, RPL5, MT-ND1, MYH6, RPS23, RRAD, RPL7, SEMA3A, CMYA5, KIFAP3, RPLP0, EEF2, RPL10, TNC, PHACTR3, CCDC141, CORIN, PLN, RPS3A, COL18A1, EEF1A1, SVIL, MT-CO1, RPL34, VCAN, RPL32, TTN, NAP1L1, ATP1A1, ALCAM, MB, ATP1B1, FRMD3, ADAMTS9, RPS2, NPPA, PPP1R14C, SC5D, MYOCD, RPL23, PRDX1, RPL21, RYR2, PRICKLE1, RPL37A, NAV1, ZNF503, FBN2, MEIS2, PPP1R12B, FILIP1, TNNT2, RPL18A, ATP2A2, RPL6, RPS6, RACK1, IRX2, RBFOX2, TRDN, CD24
Column: elife-86206-supp3.xlsx-HET_CM-Ven_CM_genes
Caption: to identify seven distinct cell populations across all three germ layers (Figure 1E and **Supplementary file 3**)  Top 100 Louvain cluster defining genes for each dataset

Genes (96): H3-3B, RPS28, KRT18, CDK6, TGFB2, HNRNPA1, S100A11, RPS27A, CALD1, PPP3CA, PTN, GSTP1, HMGN2, KCNN2, PPIA, ISL1, SMS, FAM89A, CRABP2, RPL41, RPL37, BEX3, GPC3, HES1, SRSF9, COL2A1, SPARC, OGA, TMEM167A, LMO3, MTR, PNISR, SLC2A3, HMGN3, FLNA, CDCA7L, SLIT2, LBH, RPL28, BMP4, TMBIM6, RHOBTB3, BST2, C1GALT1, SET, ATP2B1, HNRNPD, ACTB, BAMBI, CALR, HAPLN1, PCDH7, KDELR1, LAPTM4A, HNRNPA2B1, PRSS23, FN1, SLIT3, WLS, MYL6, MYO1B, PDCD4, ACTG1, COL1A2, CDC42, APOE, LMO2, RPS27, FTL, RPS19, RPS11, ACTA2, KRT8, A2M, MECOM, COL1A1, RPS29, ID3, HNRNPA3, IFITM3, CCDC80, ST13, DUSP6, CLCN5, VCAN, IGFBP7, IL6ST, RPLP2, MEF2C, NRP2, ID1, CACHD1, CREG1, PRTG, LAPTM4B, MDK
Column: elife-86206-supp3.xlsx-HET_CM-Early_CM_genes
Caption: to identify seven distinct cell populations across all three germ layers (Figure 1E and **Supplementary file 3**)  Top 100 Louvain cluster defining genes for each dataset

Genes (15): PRSS23, ID1, CENPW, TULP3, GTSE1, CSPP1, TGIF1, TGFB2, MARCKS, COL8A1, KDELR1, TFPI, TKT, FTL, TUBA1A
Column: elife-86206-supp4.xlsx-Initial_Screen_CM_TBX5ENH-Up-Regulated_Genes
Caption: 0.0004; pTNNT2 E2 = 0.07; pTNNT2 E3 = 1.2e-6, Mann-Whitney U (Figure 2H–I and **Supplementary file 4**)  Differentially expressed genes through hypergeometric test

Genes (6): TNNT2, VCAN, NPPA, PPP1R12B, MYL4, NPPB
Column: elife-86206-supp4.xlsx-Initial_Screen_CM_TBX5ENH-Down-Regulated_Genes
Caption: 0.0004; pTNNT2 E2 = 0.07; pTNNT2 E3 = 1.2e-6, Mann-Whitney U (Figure 2H–I and **Supplementary file 4**)  Differentially expressed genes through hypergeometric test

Genes (13): RPS3, MFSD11, TKT, PRSS23, PSMC2, IGFBP2, EBPL, SPP1, S100A10, TFPI, CENPF, FTL, GLIPR1
Column: elife-86206-supp4.xlsx-Initial_Screen_CM_TNNT2-Up-Regulated_Genes
Caption: 0.0004; pTNNT2 E2 = 0.07; pTNNT2 E3 = 1.2e-6, Mann-Whitney U (Figure 2H–I and **Supplementary file 4**)  Differentially expressed genes through hypergeometric test

Genes (86): RPL5, RPS14, UBA52, PLP1, FOXB1, BTF3, RPS12, MMRN1, RPS21, RPS4X, SOX1, HNRNPA1, SPHK2, DRC9, MAP1B, RPSA, RPS5, RPS7, NDUFA7, RPS9, JAM2, VEPH1, FZD3, RPL13A, RPL24, NTRK2, PIDD1, OPRK1, RPS11, ARL4C, C6orf118, NPM1, CLHC1, RPS16, PRPSAP1, RPS23, TTYH1, RPLP0, RPL41, SFRP2, CCDC160, RPL13, NR2C1, RPL27, POU3F2, RPL34, LIX1, SOX2, RPL28, RPS24, ZNF703, RPL11, MAP2, PTMA, HMGA1, RPL29, METRN, IGFBP2, RPS15, RNF207, RPS3, USP44, NR1D2, RGS20, PTPN11, NACA, RPL10A, RPL19, RPL7A, RPS15A, RPL36, GPM6B, VPS52, VGLL3, CALM1, RPS19, DNAJC19, RPL14, RPS6, RPL10, MARCKS, MRPL49, RPL18A, TRAPPC4, RPLP1, SOX3
Column: elife-86206-supp4.xlsx-Focused_Screen_ALL_TBX5ENH-Up-Regulated_Genes
Caption: 0.0004; pTNNT2 E2 = 0.07; pTNNT2 E3 = 1.2e-6, Mann-Whitney U (Figure 2H–I and **Supplementary file 4**)  Differentially expressed genes through hypergeometric test

Genes (397): SPTBN1, TCEAL8, ARPC5L, ATP6AP2, LAPTM4A, S100A11, GRN, HSPB2, PTH1R, CGNL1, RAB2A, LAPTM4B, CFL2, DDX17, LRRFIP1, MACF1, HOXB4, GATA4, TMOD1, CAMK2D, ATP6V1E2, MAP3K20, TLE5, SUCLG1, GABARAPL1, PPP1R14C, MKI67, TXNRD1, CRIP2, PDLIM1, ANXA5, BRD4, WDR7, PPP2R3A, ACTN4, PPP1R14A, CALU, SIPA1L2, PHLDA3, TMEM14C, ATP2B4, TMEM14B, PSMD8, TRH, POPDC2, PLOD2, ANXA6, LAMC1, LAMTOR1, GART, NID2, CDC42, FBLN1, INF2, NFYA, CNTROB, NDUFB10, ATP5F1C, BAX, TCF7L2, SERPINA1, ACTC1, ALPK3, KIF26B, TNNI3, CAMTA1, HAND1, SLC2A3, MFGE8, COX7B, ARMCX3, REPS2, DMKN, BMP5, JUP, MYOZ2, SCAMP1, SELENOS, FLNC, CLDN6, NCK2, HSPA4, PTMS, PFN1, NPPB, DCP1B, TCEAL9, ANKRD1, APELA, TMEM141, MSRB3, GAMT, TMCO6, DDX60L, YIPF5, TUBA1A, TNFRSF12A, APOE, COX6A1, NNAT, ELK3, LRPAP1, C3orf52, ADRM1, GSTO1, ACTR3, CNIH4, TMT1A, MYL4, CD320, APOA2, ARLN, CDC42EP3, ACTR2, DAZAP1, ITGB3BP, CLDN7, LDB3, RRBP1, TCAP, SLC3A2, COX8A, RNF7, MESD, SERPINB6, MYOCD, RAB13, PHACTR2, CDKN1C, CSPP1, SERPINB9, KCTD12, SH3GL3, CYB5A, YWHAZ, MDH2, S1PR1, IDH3G, NKX2-5, TMED9, DSG2, HIPK3, COL1A1, HLA-DMA, LGI2, TCAF1, HSDL2, SAP18, FABP3, HERPUD1, FAM114A1, ARL6IP6, EIF4EBP1, MRPL47, NDUFS8, CLIC4, MRFAP1, PSMB6, SFRP5, FLT1, MGAT4B, SLC25A4, SNX8, MMP11, HHEX, TMED10, FN1, SLC1A3, NDUFB2, UBXN4, CHCHD2, SCOC, WNK1, EIF5A, COL3A1, ACO2, EFNA4, GPRC5C, ALDH2, ADH5, CNN1, OST4, ENAH, PRDX5, PGAM1, SEC61B, RBP1, WFDC2, UNC45B, PPP1R16A, SERPINH1, ISOC1, CGN, SAA1, NPPA, ERGIC2, PCBD1, SLC8A1, FGF18, MTERF4, EEF1A2, SPTSSB, NOA1, AK4, TRAPPC6A, DSP, SDCBP, FREM2, MICAL2, TMEM185A, PDLIM5, FAS, MYBPC3, LMOD1, SMYD1, TNC, RAB10, BMPER, FTL, PDLIM3, UGP2, CEBPD, ACTN2, PGK1, IGSF3, SFXN4, ATP6V0B, SEMA3C, SMPX, HADHB, LEPROT, RHOC, RYR2, PPP1CB, UPK3B, MAP1LC3A, SHC1, TRIM55, TP53I11, AGL, GSTK1, EDNRA, CAP2, TNNC1, VCAN, DYNLT1, MLEC, GTF2A2, MTDH, PIGC, SC5D, GMPR2, FGB, IGFBP3, TARS1, SDF2L1, C19orf47, DDR2, BZW2, HK1, TNNT2, COL4A1, C6orf136, PSMD1, CTSV, OR10V1, ATP1A1, PLAC9, WWC2, STK17A, ARL6IP5, AAK1, UTRN, TPM4, RBMS3, UQCRC1, DHX9, SPATA9, TTC3, EDN1, SDF4, FGA, PPIB, DCAF7, RNF167, TUBB4B, PXDN, CMYA5, VAMP8, RIN2, SRSF8, GYPC, ATP5MF, SH3GLB1, SELENOW, NDUFB1, SMOC2, KDELR2, ANXA3, IDH2, ITM2B, CDK6, GARIN5A, TPM1, BEX1, PDIA4, HSPB1, BAMBI, COL4A5, MTUS2, CD99, ARF1, HDLBP, TAGLN, CCDC80, TBX3, SAT1, ADPRHL1, EPCAM, ATP1B1, MGST3, VAPA, KRT19, FSCN1, COL18A1, DAD1, TRIM24, SPATS2L, PTP4A1, ENTREP1, RAB31, SNTA1, SPINT2, MYL12A, POLR2L, PPP1R12B, MYL7, TTR, ITM2C, ADAMTS1, FITM1, MRPL41, CLTB, ATP5IF1, PCDH7, FLRT2, SMS, PDHA1, SH3BGR, LBH, KRT8, NDUFS6, SERPINB1, S100A10, DOK4, TNNT1, FSTL1, CALD1, APLP2, GATA3, AKIRIN1, QDPR, HTRA1, KPNB1, RRAD, ATP2A2, SNRPG, HSPA5, CYCS, MGST2, NT5DC1, TUBB6, RPL22L1, TIMM13, MGARP, PROM1, KIF5B, B2M, FARP1, PFKP, KRT18, SRP19, CKM, GUCY1A1, RBM24, GCNT2, DYNLRB1, MYL12B, PERP, ARPC5, GATA6, CLCNKA, ARPC2, GYG1, DSTN, REXO2, NUDT4
Column: elife-86206-supp4.xlsx-Focused_Screen_ALL_TBX5ENH-Down-Regulated_Genes
Caption: 0.0004; pTNNT2 E2 = 0.07; pTNNT2 E3 = 1.2e-6, Mann-Whitney U (Figure 2H–I and **Supplementary file 4**)  Differentially expressed genes through hypergeometric test

Genes (9): TGFB2, C11orf96, SLC2A3, MYOF, EGR1, CRABP2, GANC, SPATA9, PRSS23
Column: elife-86206-supp4.xlsx-Focused_Screen_CM_TBX5ENH-Up-Regulated_Genes
Caption: 0.0004; pTNNT2 E2 = 0.07; pTNNT2 E3 = 1.2e-6, Mann-Whitney U (Figure 2H–I and **Supplementary file 4**)  Differentially expressed genes through hypergeometric test

Genes (377): HLA-C, ST3GAL1, MITF, MACF1, PHACTR2, BZW2, BPNT2, COX6A1, TMEM88, GM2A, MFGE8, FAS, SLC2A3, TFRC, GABPA, DLAT, PALM2AKAP2, BLOC1S1, EXOSC7, CAPN3, CDC42EP3, KLHDC8B, AMOTL2, PSMD7, COX8A, SC5D, LMNA, COX5B, DSTN, CITED4, CA8, LGI2, IRAG1, CNN1, LRRN4, KDM6A, SLN, ENSA, DBI, GADD45G, CYCS, ASPG, SELENOW, SRGAP1, GPRIN3, UCHL3, TIMM17A, RNF24, ORAI1, SLC25A4, CRMP1, PLEKHA7, MTMR1, SLC40A1, UBC, GUCY1A1, F11R, ATP5PD, GPAT3, EMC8, KRT8, TPST2, HSPB1, KCTD12, ITGB3BP, PHGDH, ATP1B1, APOB, SH3BP4, FOXH1, MMP11, LDLR, DOK4, SLC31A1, FHOD3, ADM2, ATF3, TPI1, RCOR3, CLDN2, DHRS7B, CLEC11A, BANK1, STAG2, IRAK4, BEX1, UNC45B, GANC, DPY19L4, PHF6, NT5C2, CMYA5, ADGRG2, MED24, PRKAB2, TLE1, EPCAM, SRP14, GRIPAP1, PDE4DIP, A2M, NDUFB2, RYBP, DCBLD2, ANXA5, FERMT1, ACTC1, CPEB4, RPS6KA3, GOT1, MPC1, COX7A2, DAAM1, RTN4, PRDX2, ZFR2, CTSA, MGST2, OSBPL3, TMEM185A, TSPYL5, DAG1, AKIRIN1, ALAS1, AGL, PRKAR2B, RBMX2, HES1, MYLIP, C11orf96, CBLN2, CEACAM21, RREB1, RPGR, AP1S2, BRINP2, STAT3, KIF21A, FABP3, GPR183, UGP2, ACSL3, APPL2, ELL3, TPPP2, HMCN1, HEG1, TNNC1, POPDC2, JUND, HAX1, SOD3, TMCO6, TXNRD2, PFKP, ATP5MK, SYTL5, CISD1, ACTN2, HSPB2, MYOCD, STAC, ANXA6, ARMCX3, EEF1A2, CADPS, LMOD1, DOK6, STK17A, CCDC80, UQCRH, GRIA3, WDPCP, ANTXR2, ATP5MC3, MYOF, CLTB, DOK5, RELN, VDAC2, MAGED2, ITGA6, TAGLN, ANXA3, MYL7, SHD, SMPX, SMS, G3BP2, PLPPR4, SERPINB6, XIRP1, CKM, NDUFA8, DHX32, SERPINH1, MYH6, FBLN2, RASGRP2, PGAM1, B2M, GADD45B, PLCB1, PKM, ACSL4, NDUFB5, BCLAF1, CCDC160, LIPA, SLC39A8, HAGH, PODXL, LGMN, DYNLT1, NODAL, ESYT1, ATP5F1B, HPSE2, TEX9, MID1IP1, LDB3, TBKBP1, TPM1, BAMBI, ATP5F1A, GPR17, CBX4, MYL4, SLITRK4, TCEA3, PCGF5, ESD, PSAP, CAMK2D, MAGED1, MYL3, MSMO1, SEPTIN7, IDE, HAPLN1, FLNC, KIF1B, FNIP2, MGAT4B, PAM, CD99, SIPA1L2, KCNJ5, FCER1A, UTRN, MIMS2, RAPH1, PLPP1, AARD, TMEM47, TRIB3, DNAJC15, TCEAL4, PTH1R, RSPO3, PIP4K2A, DGKI, COX6B1, PRADC1, ATP5MC1, MRPL41, COL11A2, ITM2C, CAVIN3, DIXDC1, PRDX5, NFIC, OXR1, ATP11C, LTBP1, COX7B, MAP1A, DYNLT3, ACTN4, NDUFA1, PGA5, GPC3, THBS1, ENTREP1, ATP6V0C, SH3KBP1, SPAG7, TIMM8B, CCN1, SH3BGR, COXFA4, COL2A1, MGST3, HRAS, DCXR, PPM1N, DYRK2, PKIB, TRAPPC5, OTUD6B, HERC3, PGK1, HACD1, MAGI2, NES, BBS9, BAG1, CIB2, SLC7A11, SGPP2, KLHL4, FBXO32, ATF7IP2, APOE, CCDC107, TECRL, AAK1, CEP95, NEBL, TRIM63, SPECC1, PUS7L, EPSTI1, CFAP418, TSPAN7, SERPINB9, LMTK2, LRRC2, OGDH, TRIM24, NPY, FST, LAMB2, KALRN, KLHL13, DCAF6, BMP2, BST2, MID1, SLC25A3, BMPER, PRSS23, PTRH2, PNKD, CENPW, FRAS1, SEZ6L2, ANKRD1, HDAC9, NUP62, ANXA4, DENND4C, NDUFB7, AKR1C1, GBE1, ACTA1, WNK2, TMEM38A, CFC1, IL13RA1, MOSPD1, MYLK3, TUSC1, MRAS, GRXCR2, IMPA2, PFN1, MAP3K20, GATA6, TMEM230, RPL22, ZMAT4, SPTBN1, GYPE, MYBPC3, EDNRA, FAHD1
Column: elife-86206-supp4.xlsx-KO_CM_EXONKO-Up-Regulated_Genes
Caption: 0.0004; pTNNT2 E2 = 0.07; pTNNT2 E3 = 1.2e-6, Mann-Whitney U (Figure 2H–I and **Supplementary file 4**)  Differentially expressed genes through hypergeometric test

Genes (286): RPS6, PAMR1, SCN5A, ADAMTS6, ACTN3, TYW3, TRAPPC6A, RPS9, ATP2B4, CREB5, RPL36, SNRPD2, PPP1R12B, HNRNPH1, IRX2, RPS25, RPL10, RPL10A, SERBP1, RPL18A, NRXN3, NCAPG, UBASH3B, SNRPF, TMEM190, WSB1, LASP1NB, CHRNA3, COLEC11, BTG2, TLE4, ALCAM, TST, RPS2, HMGN1, BASP1, ZNF680, RPL9, HNRNPA1, H1-1, PRDM1, RPS20, RCAN2, RPS17, TCEAL8, LIMCH1, RPL13, TUBA3D, SLC44A5, MAOA, LIX1, PDGFRA, RND3, RPS23, GCNT1, ZNF714, MIS18BP1, HSP90AB1, NR1D2, NACA, TOP2A, SDHAF4, RAN, SFRP5, CENPU, RPL29, DLK1, RPLP0, MARCKS, TBX1, TMEM256, CCNA2, RPL12, CENPH, CDCA4, H1-3, RPL14, GABARAP, SMOC1, LGI1, SPINK5, CD24, NPPA, CNTNAP2, ZWILCH, USP18, MN1, LSM2, LYRM7, PTPN11, ATP1A2, TFPI, SPOCK3, SH3BGRL3, IFITM2, COL8A1, CRYZ, GYPC, RHOU, DRP2, PDPN, ANP32B, ADAMTSL1, CTHRC1, NKX2-3, PSMG4, MMP2, KCNA5, KIF14, SLC16A2, SMARCA1, NOP10, PRELID3B, ZDBF2, COL9A2, PERP, RPS21, SLC27A6, ASPM, PRRX2, RPS15, RPL23, AP4M1, PDLIM1, ANGPT1, RPL19, MAD2L1, RPS15A, SULF1, SULT6B1, ISOC1, TKT, GFRA1, TMEFF1, TFPI2, PGF, RPS12, ZBTB16, RASL12, RPL32, RPS16, PXDN, RPL37A, DYNLL1, IRX1, RPL8, ISL1, CCDC34, ZNFX1, IRX5, NPM1, RPS11, RDH10, S100A11, PTMA, IRAK1BP1, GNG11, CORIN, RPL36A, GPSM3, THOC6, NAV3, RPS24, RPL13A, RPL35, MEGF10, FOXC1, HOXB2, RPL18, UBE2C, RPS14, RPL7A, SPOCK1, RPL39, FAU, CHMP2A, MFAP4, RPS3, H2AC14, NDC80, RPL5, MYZAP, PCLAF, ODAD1, TRH, TTC39C, RPS4X, TUNAR, SPAG4, HAUS7, CCNB2, MAFB, RPL41, CYB5A, CBX3, SGCE, EBF2, TMSB15A, TCEAL9, RPL24, VAMP5, TIMM17B, RNF207, RPL26, RPS18, RBMX, RPS5, PNPO, ELL2, CXCL12, VCAN, SLCO3A1, RPL11, ZNF695, SYNE4, PCDHA10, PA2G4, RPS3A, CRHBP, PTPRZ1, SEMA3C, S100A6, GRK5, ETV1, LHX1, COL14A1, TRABD2A, ADAM11, EDN3, RRAD, KIF2C, RPS7, SNRPD1, CMTM7, IL17RD, STARD4, TTK, CDK1, PRDX1, RPL34, SUMO2, NLRP7, TPM4, BEX3, CCDC125, RPL17, KCNJ8, GNG4, GJA1, EEF1B2, UNC5D, ANGPT2, PDGFRB, DUSP4, TPX2, RPSA, SIX1, AHNAK2, SPRY1, DACH1, ZAR1L, RPL28, MKI67, CDH11, TUBB2A, SPON1, TLX1, CHCHD2, DLGAP5, FITM1, DDIT4, RFLNB, PCDHGA10, BARX2, ROR2, MND1, ANGPTL5, SAA1, PABPC1, USP9X, KDM1A, IGFBP2, CDCA2, ATP5PO, RPL27A, TUBB
Column: elife-86206-supp4.xlsx-KO_CM_EXONKO-Down-Regulated_Genes
Caption: 0.0004; pTNNT2 E2 = 0.07; pTNNT2 E3 = 1.2e-6, Mann-Whitney U (Figure 2H–I and **Supplementary file 4**)  Differentially expressed genes through hypergeometric test

Genes (308): POU4F1, SIPA1L2, SEPTIN7, BIN1, MYL7, RHOA, AKIRIN1, CRYZ, ENO3, UQCR11, DNAJC5G, TAGLN, STOX2, PRNP, PQBP1, FZD4, LRRC2, NICOL1, NR1H3, ZMAT4, EDNRA, TLN2, MYL4, COX8A, GPA33, RPL22, R3HCC1, MAGI2, BEX1, LAMTOR5, POLR3K, FRAS1, SLC40A1, TMEM230, TIMM22, ARHGAP1, GNS, ZNF667, IDH2, PSAP, DYNLL2, SERPINB9, BMP2K, TXNDC17, OSBPL8, DNAJC15, TSPYL1, CAPN3, SLC39A8, TPM1, WDR81, PALM2AKAP2, DAG1, TBXAS1, SHD, MFGE8, COX6A1, PSMD2, SDHAF2, ZC2HC1A, MED24, BAG4, HAGH, AFAP1L2, TAFA4, AP2M1, MXD4, SERP2, GPR37, CD99, SLC7A3, GDF6, CALM2, BOLA3, TACC2, NDUFA13, DSC3, TIMM8B, CAT, ADGRD1, SETD5, COPB2, RARS1, TADA3, CALD1, ENTREP1, CKB, KCNN2, APLP2, AKR1B15, MITF, PDLIM5, MDK, GATA4, GET3, A2M, ROGDI, KDR, PNKD, SAFB, AURKAIP1, SGPL1, CAMK2D, FHOD3, SRP14, ITGB1BP2, CLGN, S100A10, MYOZ2, XPR1, DLAT, SPATS2L, MTG1, ZNF528, FAS, DGKI, ZNF552, CCN1, LRBA, AFF2, ATP5F1A, PLEKHO1, NAV2, PRADC1, APELA, COL18A1, SLC1A3, NDUFB2, DOK6, NAPA, CPEB4, PKP2, EIF3K, PRKAR2B, LUZP1, TMEM88, GSTM4, KEL, WDR59, LMOD1, ACADSB, C1orf54, DSTN, BMP5, TMBIM4, FNIP2, DSP, POPDC2, TSPAN7, AP1S2, KCNK6, MYLIP, PKIB, MIMS2, PHACTR2, FST, DIXDC1, SFPQ, GARIN5A, TMOD1, HAND1, PRKAB2, TMEM185A, PAM, TYW3, TMEM98, MEF2A, ANKS1A, COX5B, PUS7L, FERMT1, MAN2A1, GYPE, FLII, APPL2, KLHDC8B, CAPZB, LRRC39, LEPROTL1, TSR2, ARPC2, DCP1A, RAB18, GATA2, C19orf47, ARHGAP21, MLLT3, CYBA, GM2A, MID1, PPP2R3A, XIRP1, OBI1, SH3GLB1, LAMB2, RSPO3, TMX2, SPEG, ZNF229, FABP3, GPRC5C, PSMB10, PYGB, MYLK3, GALNT1, HS2ST1, GNG3, DDX60L, GUCY1A1, EXTL3, HNRNPM, ZNF880, NME6, NME2, MRPS23, FREM2, IGDCC3, ESD, APOBR, ZNF568, SPAG16, NDUFS5, ATP5MK, TMEM14B, RELN, ANTXR2, PRDX2, APOE, EXOSC7, PSMA7, LGMN, EMC8, SSNA1, AGL, HAPLN1, ATP5MC3, RNF7, MRPS11, SLC25A4, JMJD8, SOD3, MSRB3, SLC25A6, ADD1, MYH10, ELL3, TMEM14C, AARD, TATDN1, MGST3, FN1, RBP1, TRNP1, ACTN2, MACF1, WTAP, GSTP1, CDC42EP3, TRIM24, NID2, CCDC80, FGFR2, COPE, NDUFB10, CHST15, ERP29, RBM20, VWA5A, COX6B1, HIF1AN, CHCHD5, SGPP2, FIBIN, LIPA, ATF7IP2, TXNRD2, ANXA6, PINK1, ARRDC4, KDM6A, PIP4K2A, NCOA1, KCNIP2, DCBLD2, SPATA1, BCLAF1, NDUFB7, SERPINB6, HPF1, TECRL, FZD7, NEBL, UGP2, FBLN2, BAK1, HAX1, GALC, MRPL41, CMYA5, UQCRH, PSMC4, COL3A1, TAPBP, ATP5MF, ZNF808, CDH3, TARS1, PSENEN
Column: elife-86206-supp4.xlsx-KO_CM_ENH3KO-Up-Regulated_Genes
Caption: 0.0004; pTNNT2 E2 = 0.07; pTNNT2 E3 = 1.2e-6, Mann-Whitney U (Figure 2H–I and **Supplementary file 4**)  Differentially expressed genes through hypergeometric test

Genes (170): IRX5, RCAN2, CNBP, CD24, ACTN3, BID, SPOCK3, TRH, WNT5B, MAFB, SMPX, S100A11, IRX2, SQLE, ID1, RPS18, RPS3A, RAN, COL13A1, SPRY2, PTPN11, RPS7, HILPDA, ELL2, RPL34, SMOC1, SMS, JUND, PLP2, RPL3, FAM89A, LSM2, DES, SPINK5, IGFBP2, CDKN1A, RPL23, S100A6, ANGPTL5, PXMP4, PDPN, PRDX4, AHNAK2, RPL11, PTGDS, BTG2, RPL12, ERCC1, IRX1, TESC, CDKN1C, RPL18A, VCAN, TNNT1, DLL3, MIF, RPS24, PRRX2, NRP2, VAMP5, RPL39, RPS23, PTMA, PRSS23, IL17RD, ANKRD37, SEMA3A, EGR1, ISOC1, EBF2, AMELX, RPL5, HSP90AB1, SNAPC1, FDFT1, RPL18, RPS14, NKAIN1, SCN5A, ANGPT1, PSMG4, NCBP2L, RPS15A, FBXO44, JAK3, GPN3, WDR54, RPL29, ENO2, NPPA, LRIG3, SIX1, FOXC1, ODAM, ADRB2, ALCAM, CMTM7, SMARCA1, NAV1, FAM162A, CEACAM21, PJA1, DOCK11, C11orf96, TMEM176A, SLC27A6, RRAD, EML1, PRDM1, MSMO1, TUNAR, GNG11, RPL24, PERP, PLP1, SC5D, TCEAL8, LIX1, FADS1, PDGFRB, FLT1, TRAPPC6A, EIF4A1, SLC2A3, RPS20, DRC9, SPINK4, NR1D2, CACHD1, NR4A1, DDIT4, RPS3, NRXN3, FGF18, TFPI2, NPM1, PPP1R14C, RPL26, ZNF385B, IER2, UBE2QL1, SPRY1, TSHZ2, HNRNPC, RPL32, STC2, RPS4X, LDHA, HEY1, SLC2A1, RPL36A, RFLNB, SGCE, FOS, RPL9, TLE4, BST2, NOP10, TKT, BMP10, BEX3, LHX1, SEMA6D, RPL17, ABCA7, RPS17, RDH10, CRABP2, FAM199X, STARD4
Column: elife-86206-supp4.xlsx-KO_CM_ENH3KO-Down-Regulated_Genes
Caption: 0.0004; pTNNT2 E2 = 0.07; pTNNT2 E3 = 1.2e-6, Mann-Whitney U (Figure 2H–I and **Supplementary file 4**)  Differentially expressed genes through hypergeometric test

Genes (92): MITF, TIAM2, GRIA3, LMOD1, SERPINB9, SOD3, MID1, PLOD2, FST, APOE, ACTN2, PHF6, CAVIN1, TPM1, GDF6, CAT, NID2, KDR, TMEM14B, COL4A2, DSP, SH3GLB1, CRIP1, GANC, MECP2, CCDC160, MFGE8, TMEM88, SYTL5, CD99, MOSPD1, DCAF6, FBXL15, ESD, RSPO3, TRIM24, NAA10, ELAPOR2, BMP5, FHL1, CHCHD2, HAND1, KRT8, TECRL, NEBL, RELN, ATP2A2, LEPROTL1, CALD1, NME4, ADD1, ISCA2, AARD, KRT18, TAGLN, XIRP1, ATP2B4, ACTC1, PDLIM5, APCDD1L, LRBA, S100A10, MOK, COL18A1, SLC40A1, SPINT2, PIM1, HIGD1A, NFKBIB, COPB2, KRT19, DCP1A, ERVH48-1, TLN2, FZD7, MYL7, CBLN2, CAPN3, THBS1, SYN1, SEPTIN7, SLN, FN1, DOK6, HAPLN1, RGS4, SLC9A6, COL4A1, BEX1, COL3A1, FIBIN, MDK
Column: elife-86206-supp4.xlsx-KO_CM_ENH5KO-Up-Regulated_Genes
Caption: 0.0004; pTNNT2 E2 = 0.07; pTNNT2 E3 = 1.2e-6, Mann-Whitney U (Figure 2H–I and **Supplementary file 4**)  Differentially expressed genes through hypergeometric test

Genes (47): TCEAL4, YBX1, RPS23, CTSC, RPL11, WDR20, FOXC1, DACT1, PCDHA12, SLC27A6, RPL18A, TIMM17B, IRX5, IRX2, MAGEH1, FGF18, CACHD1, ARMCX1, EBF2, SMS, HOXB2, RPL5, TESC, RPL19, PTPN11, SULT6B1, GSTM3, PTMA, IL17RD, SCT, RPL23, DCX, TKT, FTH1, SYNE2, GNG11, NRXN3, RPL37A, SPOCK3, RPL34, MTLN, SEMA3A, PDPN, HSP90AB1, S100A6, CFLAR, EEF1A2
Column: elife-86206-supp4.xlsx-KO_CM_ENH5KO-Down-Regulated_Genes
Caption: 0.0004; pTNNT2 E2 = 0.07; pTNNT2 E3 = 1.2e-6, Mann-Whitney U (Figure 2H–I and **Supplementary file 4**)  Differentially expressed genes through hypergeometric test

Genes (34): ARMH4, MASP1, CHCHD2, RAB3B, S100A10, HAND1, MT-ND4, MYL3, MT-CO2, MT-ATP6, SLC2A3, MT-ND3, CCDC80, SOD1, ENO1, HTRA1, TPI1, MIF, HAS2, COL13A1, MT-CO3, MT-ND5, NPPA, GFPT2, DOK4, CRABP2, NREP, TUBB, SMS, VAT1L, GYPC, MT-ND2, SPRY4, LDHA
Column: elife-86206-supp6.xlsx-Upregulated-Up_Genes
Caption: of cardiac related genes in perturbed late-CM cells compared to controls (Figure 6K and **Supplementary file 6**)  Differentially expressed genes between TBX5 enhancer 5 heterozygous KO cells and WT cells, in the late-CM state

Genes (62): APOE, PPP1R12B, LBH, MYH6, RPL26, IRX2, RPS6, RPL3, RPL5, RPL6, RPSA, RPL7A, NAV1, RPL32, CCN2, TNNC1, RPL19, RPS27A, EGR1, RPS18, RPL12, RPL39, RPL35, RPS8, ID1, PRDX4, ACTC1, TNNT2, RPL7, RPL23, FOS, COLEC12, TNNI1, RPL34, EEF1A1, TPM1, RPLP1, COL2A1, TNC, GADD45B, MYL7, CCN1, MYL9, NRP2, RPS3A, RPL37A, PRDX1, RACK1, RBFOX2, RPS24, RPS7, EMP2, TMEM258, PLN, RPL13, RPL36, RPS12, RPL37, TAGLN, RPL15, DSTN, RPS4X
Column: elife-86206-supp6.xlsx-Downregulated-Down_Genes

Paper: PMC10156167 (part 2 of 2)
